Source: Rummagene, which extracts columns of genes from supplementary tables. Genes are given as human symbols even where the study used another organism, and not in the table's order.

Genes (2167): ABCA5 ABCC5 ABCE1 ABCF1 ABL2 ABRACL ABRAXAS1 ABTB3 ACAA1 ACAD8 ACADM ACAP1 ACAT2 ACER3 ACO1 ACOT13 ACOT9 ACP1 ACP6 ACSL3 ACSL4 ACSL5 ACVR1B ADA2 ADAM15 ADAM9 ADD3 ADGRE1 ADGRE2 ADGRG5 ADI1 ADK ADM ADORA2A ADORA3 ADSS2 AFF1 AGAP2 AGFG1 AGL AGO1 AHR AIF1 AIM2 AK2 AKT1 AKT3 AKTIP ALAS1 ALDH1A1 ALDH2 ALDH3B1 ALDH6A1 ALG12 ALKBH5 ALKBH6 ALOX15 ALPL AMACR AMD1 AMDHD2 AMPD2 ANAPC13 ANAPC15 ANGPT1 ANKRD22 ANKRD34B ANKRD55 ANKRD6 ANO10 ANP32B ANP32E ANXA3 ANXA4 ANXA6 ANXA7 AOC2 AOC3 AP1AR APEX1 APH1B APMAP APOA2 APOBEC3C APOBEC3D APOL1 APOL2 APOL6 AQP3 AQR ARAP2 ARAP3 ARB2A AREG ARFGAP3 ARG1 ARHGAP12 ARHGAP18 ARHGAP24 ARHGAP25 ARHGEF17 ARHGEF18 ARID1B ARID3A ARID5A ARL2BP ARL4C ARL5B ARMC8 ARPP19 ARRB1 ARRDC3 ARSG ASF1B ASPH ATE1 ATF7IP ATG10 ATG2B ATG7 ATL3 ATM ATMIN ATP11B ATP13A3 ATP1A1 ATP2A3 ATP2B1 ATP2B4 ATP2C2 ATP5MC1 ATP5MG ATP6V1A ATP6V1C1 ATP7A ATP8B2 ATP8B4 ATXN10 AVIL AZI2 AZIN1 B3GALNT1 B3GNT5 B4GALT4 B4GALT5 BACE2 BACH1 BAIAP3 BANP BATF BATF2 BATF3 BAZ1A BBS2 BCL11B BCL2A1 BCL2L11 BCOR BCORL1 BEND7 BHLHE40 BICD2 BIRC3 BLTP2 BMI1 BMP6 BMX BNIP2 BNIP3 BPI BRCC3 BRD3 BRI3BP BRPF1 BRWD1 BST2 BTBD2 BTBD6 BTN3A1 BTN3A2 BTN3A3 BUB3 C11orf21 C11orf71 C12orf57 C18orf21 C19orf53 C1GALT1 C1orf162 C1orf174 C21orf91 C2CD2L C2CD5 C3 C3AR1 C3orf62 C4BPA C4orf33 C5AR2 C5orf22 C5orf24 C7orf25 CA2 CA5B CACHD1 CACNB4 CALM2 CAMK1 CAMK1G CAMK2D CAMK2G CAMK4 CAMKK2 CAPG CAPN2 CAPN3 CAPN7 CARD6 CARS2 CASK CASP1 CASP5 CASP8 CASS4 CAST CBFA2T3 CBLB CBX5 CBX7 CCDC125 CCDC134 CCDC146 CCDC170 CCDC174 CCDC6 CCDC88C CCL20 CCL4 CCL5 CCM2 CCNC CCND3 CCNJL CCNY CCR1 CCR2 CCR3 CCR7 CCRL2 CD101 CD14 CD177 CD2 CD226 CD24 CD244 CD247 CD27 CD274 CD28 CD300A CD300LB CD300LF CD33 CD36 CD3D CD3E CD3G CD4 CD44 CD48 CD5 CD52 CD55 CD59 CD6 CD69 CD79A CD81 CD82 CD83 CD84 CD8A CD9 CD93 CD96 CDADC1 CDC123 CDC16 CDC25B CDCA7L CDK14 CDK2 CDK2AP1 CDK5R1 CDKN1A CDKN1B CDS2 CDYL2 CEACAM1 CEACAM6 CEACAM8 CEBPA CEBPZ CEP135 CEP170 CEP19 CEP20 CEP43 CEP63 CEP85L CEP97 CERS2 CERS6 CETN2 CFAP20 CFAP45 CFAP92 CFAP97 CFD CFL2 CGAS CH25H CHCHD7 CHD1 CHD4 CHD9 CHI3L1 CHI3L2 CHORDC1 CHST2 CHST7 CHSY1 CIDEB CIITA CIPC CISD2 CISH CITED4 CKAP2 CKAP4 CKS2 CLC CLEC2B CLEC4D CLEC5A CLEC7A CLEC9A CLIC4 CLN6 CLPP CLTCL1 CMC2 CMPK1 CMTM7 CMTR1 CNIH1 CNIH4 CNNM3 CNNM4 CNOT10 CNOT6L CNOT7 CNR2 COA1 COG1 COP1 COPS3 COPS6 COQ8A CORO1B CORO1C CORO2A COX16 COX20 COX5A COX7A2L COXFA4L3 CPEB2 CPNE5 CPSF6 CR1 CRACR2A CRIP1 CRISP3 CRTAP CRTC3 CSE1L CSF1 CSF1R CSGALNACT1 CSGALNACT2 CSRNP1 CSRP1 CST7 CSTA CSTF2T CTCF CTDSPL2 CTRL CTSC CTSH CTSW CUTA CUX1 CXCL10 CXCR4 CYB5D1 CYBA CYBB CYBRD1 CYC1 CYFIP2 CYP1B1 CYP27A1 CYP4F12 CYSLTR1 CYSLTR2 CYSTM1 CYTH4 DAAM2 DAB2 DACH1 DAD1 DAPK1 DAPK2 DAPP1 DARS1 DBNL DBP DCAF10 DCAF16 DCAKD DCPH1 DCTD DCTN6 DCUN1D3 DDAH2 DDB1 DDHD1 DDHD2 DDIAS DDIT3 DDIT4 DDX20 DDX21 DDX23 DDX24 DDX27 DDX28 DDX47 DDX60 DEFA4 DEGS1 DENND1B DENND2D DENND4C DEPDC5 DGKD DGKG DGLUCY DHCR7 DHRS1 DHRS13 DHRS9 DHX34 DHX36 DHX58 DIAPH2 DICER1 DISC1 DLEC1 DMAC1 DMXL1 DMXL2 DNAAF2 DNAJA1 DNAJB5 DNAJC25 DNAJC9 DNASE2 DNTTIP2 DOCK10 DOCK4 DOCK5 DOK2 DOP1B DOT1L DPAGT1 DPEP2 DPEP3 DPP4 DPP7 DPY30 DPYD DRAM1 DSC2 DSE DSN1 DTNBP1 DTX3L DUS2 DUSP2 DUSP3 DUSP5 DUSP7 DYNC1H1 DYNC1LI1 DYNLL1 DYNLL2 DYNLT3 DYRK2 DYSF EBP ECH1 ECHDC1 ECHDC3 ECT2 EDN1 EEF2 EEIG1 EEPD1 EFTUD2 EGR1 EGR2 EGR3 EHD1 EHD4 EI24 EID3 EIF1AX EIF1AY EIF2AK2 EIF2B1 EIF3E EIF3G EIF3I EIF3J EIF3L EIF3M EIF4ENIF1 ELAPOR1 ELAVL1 ELK3 ELL2 ELMO2 ELOA EMB EMD EML4 ENPP2 ENTPD7 EP400 EPAS1 EPB41 EPB41L5 EPG5 EPHA4 EPHB1 EPHB4 EPS15L1 EPSTI1 ERAL1 ERCC1 ERCC6 EREG ERF ERG28 ERH ERI1 ERLIN1 ERN1 ERP27 ERV3-1 ESYT1 ESYT2 ETFDH ETS2 ETV7 EVI2A EVL EXOC2 EXOC6 EXOSC2 EXOSC4 EXT1 EZH2 F13A1 F2RL1 F5 FADS2 FAM110B FAM117B FAM174A FAM177A1 FAM216A FAM222B FAM43A FAM53B FAM78A FAR1 FAR2 FBL FBXL20 FBXL4 FBXO39 FBXO6 FBXO9 FBXW2 FCAR FCER1G FCGR1A FCGR2B FCHO1 FCMR FCN1 FCRL1 FCRL6 FEM1C FERMT3 FERRY3 FES FFAR2 FFAR3 FGD4 FGFBP2 FGL2 FHIP1B FHL3 FKBP5 FLCN FLOT1 FLOT2 FLT3LG FLVCR2 FLYWCH2 FMNL3 FNBP4 FNDC3A FNDC3B FNTA FNTB FOLR3 FOSL1 FOXJ2 FOXK2 FOXN3 FPGT FRAT1 FRAT2 FRY FSCN1 FTO FUNDC1 FUT4 FUT7 FUZ FYN G0S2 G3BP1 GAB1 GABBR1 GADD45A GADD45B GALC GALM GALNS GALNT1 GALNT2 GALNT4 GALNT7 GALT GAPT GARRE1 GAS7 GASK1B GATA3 GBA1 GBE1 GBGT1 GBP1 GBP3 GBP4 GBP5 GCH1 GCLM GCM1 GCNT1 GET1 GFI1B GFOD2 GGA2 GGT1 GGT5 GID4 GIMAP2 GIMAP4 GIMAP5 GIMAP7 GINM1 GINS4 GJB6 GK GK3 GK5 GLB1 GLCCI1 GLMP GLO1 GLRX GLT8D1 GMCL1 GNA15 GNLY GOLGA8B GP1BA GPAA1 GPAT4 GPD2 GPI GPR108 GPR132 GPR137B GPR141 GPR155 GPR160 GPR162 GPR171 GPR174 GPR183 GPR19 GPR34 GPR65 GPR82 GPR84 GPX3 GPX4 GRAMD1A GRAMD1C GRAMD4 GRAP2 GRINA GRK3 GRPEL1 GSDMB GSDMD GSE1 GSPT1 GSR GSTM1 GSTM4 GSTP1 GTF3A GTPBP1 GTPBP2 GYG1 GYS1 GZMA GZMK H1-2 H1-4 H2AC15 H2AC21 H2AC8 H2BC18 H3C1 H3C10 H3C11 H3C6 H4C16 H4C2 H4C3 H4C4 H4C5 H6PD HACD2 HAGH HAMP HAUS4 HBB HBEGF HCAR2 HCAR3 HCST HDAC1 HDAC3 HDAC4 HDAC5 HDGF HDHD2 HDIP1 HEATR5A HEBP1 HEG1 HELB HELZ2 HERC1 HERC5 HEXB HGF HGSNAT HIF1AN HIGD2A HIP1 HIPK2 HIRA HIVEP1 HIVEP2 HK1 HK2 HK3 HLA-DMA HLA-DMB HLA-DPA1 HLA-DPB1 HLA-DQA1 HLA-DRA HLA-DRB1 HLX HMCES HMGB2 HMOX1 HMOX2 HOXA1 HP HPGD HPR HPS5 HPSE HRH2 HRH4 HS2ST1 HS3ST3B1 HSD17B12 HSP90AA1 HSP90B1 HSPA1B HSPA1L HSPA6 HSPA9 HSPBAP1 HTRA3 HVCN1 HYCC2 HYOU1 ICAM1 ICAM2 ICAM4 ICOS ID3 IDH2 IDH3A IDI1 IDO1 IER3 IER5 IFFO1 IFI16 IFI35 IFI44 IFI44L IFI6 IFIH1 IFIT1 IFIT2 IFIT3 IFIT5 IFITM1 IFT20 IFT56 IKBIP IKBKE IKZF2 IKZF3 IL10RA IL13RA1 IL18 IL18BP IL18R1 IL18RAP IL1A IL1B IL1R2 IL1RAP IL1RN IL2RA IL2RB IL32 IL33R IL4R IL5RA IL6ST IL7R ILF3 IMPA1 IMPA2 IMPDH2 INKA2 INPP1 INPP4B INPP5B INPP5D INSIG1 INSL3 IPO5 IQCN IQGAP2 IRAG2 IRAK2 IRAK3 IRF2BP2 IRF2BPL IRF7 IRF9 ITGA1 ITGA4 ITGA5 ITGA6 ITGAM ITGB1 ITGB3 ITGB7 ITIH4 ITK ITM2A ITM2C ITPK1 ITPKB ITPKC IVD IVNS1ABP JADE1 JADE2 JAK2 JAK3 JARID2 JDP2 JMJD1C JMJD6 JMJD8 JOSD1 JUN KAT8 KBTBD6 KBTBD7 KCNA3 KCNAB2 KCNAB3 KCND1 KCNE1 KCNE3 KCNJ2 KDELR2 KDM3A KDSR KHSRP KIAA0232 KIAA0319L KIAA0586 KIAA0753 KIAA0930 KIAA1191 KIF1B KIF21B KIF27 KIF2A KIF3C KIZ KL KLF12 KLF16 KLF3 KLF5 KLHDC2 KLHDC8B KLHL2 KLHL21 KLHL22 KLHL5 KLHL8 KLHL9 KLRB1 KLRD1 KLRF1 KLRG1 KLRK1 KPNA3 KREMEN1 KTI12 L3MBTL3 LACC1 LACTB LAIR1 LAMB3 LAMP3 LAP3 LAT LBH LCAT LCE1D LCK LCN2 LDHA LDHB LDLR LEF1 LEPROTL1 LETM2 LFNG LGALS1 LGALS12 LGALS8 LGALSL LHFPL2 LIG4 LILRA1 LILRA2 LILRA5 LILRB3 LIMK2 LIMS1 LIPA LMAN1 LMBR1 LMNB1 LMTK2 LONP2 LONRF1 LOXHD1 LPAR1 LPAR6 LPCAT1 LPCAT3 LPCAT4 LPIN2 LPXN LRP3 LRRC25 LRRC75A LRRC8A LRRC8B LRRC8C LRRFIP1 LRRFIP2 LRRN1 LSM10 LSM6 LTA4H LTBR LUC7L3 LXN LY6E LY75 LY9 LYPD3 LYPLAL1 LYVE1 LZIC LZTFL1 M6PR MACIR MAD2L2 MADD MAFG MAK MAL MAML2 MAN1A1 MAN2A1 MANBA MANBAL MAP1LC3A MAP2K1 MAP2K6 MAP3K14 MAP3K20 MAP3K8 MAP4K4 MAP4K5 MAPK14 MAPK6 MAPKAPK5 MAPRE2 MAPRE3 MARCHF1 MARCHF3 MARCKS MAZ MBIP MBNL2 MBNL3 MBOAT1 MBP MBTD1 MCEMP1 MCM5 MCM7 MCM8 MCMBP MCTP1 MCTP2 MCUB MDFIC MDH2 MEA1 MED20 MED25 MEF2A MEF2C MEI1 METAP1 METTL6 METTL9 MFAP3L MFN2 MFNG MFSD1 MFSD2A MFSD8 MGAT4A MGAT5 MGME1 MGST3 MICAL2 MID1IP1 MIDEAS MINDY2 MINDY3 MIS18BP1 MKRN2 MLEC MLH1 MLKL MLLT10 MLLT6 MLXIP MMD MMP8 MMP9 MMS22L MMUT MNT MOCS3 MOSPD1 MOSPD3 MOV10 MPIG6B MPP7 MPPE1 MPRIP MPV17 MPZL1 MPZL2 MR1 MRGBP MRPL3 MRPL34 MRPL37 MRPL41 MRPL45 MRPS14 MRPS21 MRPS6 MS4A6A MSANTD3 MSH3 MSL3 MSMO1 MSRA MTARC1 MTFMT MTFR1L MTHFD2 MTHFS MTMR12 MTMR6 MTRR MTURN MUC1 MUSTN1 MVB12B MVK MVP MX1 MXD3 MXI1 MYC MYG1 MYL9 MYO5A N4BP1 NAA10 NAA16 NAA50 NAAA NACA NAE1 NANS NAP1L1 NAPG NAPRT NARF NARS1 NAXE NBN NCAPD2 NCOA7 NCR1 NDRG3 NDST1 NDST2 NDUFA6 NDUFAF6 NDUFAF7 NDUFB3 NDUFB5 NDUFS3 NECAB2 NECAP2 NECTIN1 NECTIN2 NEDD4 NEIL1 NEK6 NEK9 NELFCD NFATC2 NFATC3 NFE2 NFKB1 NFKB2 NFKBIA NFKBID NFKBIE NFKBIZ NFX1 NFXL1 NHERF1 NHS NIPSNAP1 NISCH NIT1 NKG7 NKTR NLRC4 NLRC5 NLRP3 NLRP6 NMD3 NME6 NME8 NMRAL1 NOA1 NOCT NOD2 NOL10 NOL11 NOL4L NOP53 NPAT NPC2 NPRL2 NR1D2 NR2E1 NRAS NRGN NRIP1 NRROS NSD1 NSD3 NSF NSMCE2 NSUN4 NSUN5 NSUN6 NSUN7 NT5DC1 NT5DC3 NTNG2 NUAK2 NUCLEOLIN NUDT21 NUDT3 NUDT5 NUP210 NUP58 NUP88 NUP93 NUTF2 NXPE3 NXT2 OAS1 OAS2 OAS3 OAT ODC1 OGDH OLAH OLFM4 OLR1 OMG OPLAH OR2M7 OR52K1 ORAI3 ORC2 ORM1 ORM2 ORMDL1 OSBPL6 OSBPL9 OSCAR OSM OXNAD1 OXR1 OXSR1 P2RY10 P2RY13 P2RY14 P4HA1 PABPC4 PACS1 PADI4 PAG1 PAM PANK3 PAPSS1 PAPSS2 PARL PARP10 PARP14 PARP16 PARP9 PATZ1 PBXIP1 PCGF5 PCMT1 PCNA PCNX4 PDCD4 PDE4B PDE7A PDHA1 PDK2 PDK4 PDLIM1 PDLIM2 PDPR PDSS1 PDXK PEA15 PECAM1 PECR PEF1 PEMT PER1 PER2 PEX1 PEX12 PFDN6 PFKFB2 PFKFB3 PGGHG PGLYRP1 PGM1 PGRMC2 PGS1 PHACTR2 PHF20 PHLPP1 PHOSPHO1 PHTF1 PHYKPL PI3 PIEZO1 PIGB PIGX PIGY PIK3AP1 PIK3C2A PIM1 PIM2 PIN1 PIP5K1B PISD PITHD1 PITPNC1 PKM PKN2 PLAU PLAUR PLB1 PLCD1 PLCG1 PLCL2 PLD1 PLD3 PLEC PLEK PLEKHF2 PLEKHO1 PLGRKT PLIN2 PLIN3 PLIN5 PLK2 PLK3 PLOD1 PLSCR1 PLSCR3 PLSCR4 PMAIP1 PML PNKD PNPLA1 PNPLA6 PNPT1 POC1A POLA2 POLE POLH POLR2E POLR2G POLR2H POLR3K POR PORCN POTEE PPBP PPCDC PPFIA1 PPFIBP2 PPIL1 PPM1F PPP1CC PPP1R12B PPP1R15A PPP1R9B PPP2R5A PPP2R5B PPP4R2 PPTC7 PRDM1 PRDM8 PRF1 PRKAB2 PRKACB PRKAG2 PRKAR2A PRKAR2B PRKCA PRKCH PRKCQ PRKCZ PRKD3 PRKX PRNP PROKR2 PROSER1 PRPF19 PRPSAP1 PRR3 PRSS33 PRUNE1 PSD4 PSIP1 PSMB10 PSMB2 PSMC4 PSTPIP2 PTDSS1 PTER PTGDR PTGDR2 PTGER2 PTGER4 PTGES PTOV1 PTP4A3 PTPN2 PTPN22 PTPN9 PTPRCAP PTRH2 PTX3 PURA PUS10 PUS3 PVRIG PXK PXYLP1 PYCARD PYGB PYGO2 PYHIN1 PYROXD1 QPCT QSOX1 QTMAN RAB11FIP1 RAB11FIP4 RAB20 RAB24 RAB27A RAB27B RAB29 RAB32 RAB37 RAB3GAP2 RAB40C RAB43 RABGEF1 RABL2B RACK1 RAD54L2 RAD9A RALB RALGAPA2 RALGDS RANBP2 RAP1GAP2 RASA2 RASA3 RASGRP1 RASSF4 RBBP7 RBM11 RBM4B RBP7 RCAN3 RCBTB2 RCHY1 RCVRN REC8 REEP4 REL RELB RELL1 REM2 REPIN1 REPS1 RETREG2 REV3L RFC1 RFT1 RFX2 RFX3 RFX5 RFX7 RGS1 RHBDF2 RHNO1 RHOC RHOF RHOH RHOU RICTOR RIF1 RIGI RIOX1 RIPK2 RLIM RMI1 RMND5B RNASE2 RNASE3 RNASE6 RNASEL RNASET2 RNF10 RNF103 RNF122 RNF125 RNF14 RNF144B RNF166 RNF213 RNPEP RNPS1 ROCK2 ROGDI ROPN1L RORA RPA1 RPAIN RPAP3 RPGRIP1 RPH3A RPH3AL RPL15 RPL28 RPL35A RPL4 RPL8 RPN1 RPP21 RPP38 RPRD1A RPS16 RPS19BP1 RPS20 RPS23 RPS29 RPS6KA2 RPS6KA5 RRAGB RRAGD RRP12 RSAD2 RSBN1 RSBN1L RSL1D1 RSU1 RTL8C RTN1 RTN2 RTP4 RUBCNL RUNX2 RUNX3 RWDD4 S100A10 S100A12 S1PR1 SAMD9L SAMHD1 SAMM50 SAMSN1 SAP130 SAP30 SBNO1 SBNO2 SC5D SCAMP1 SCAP SCARF1 SCCPDH SCIMP SCLT1 SCN1B SCN9A SDAD1 SDC2 SDHAF3 SDHC SEC14L1 SEC22B SEC61A2 SECTM1 SEMA4D SEMA6B SEMA7A SENP2 SEPHS2 SERINC2 SERPINB1 SERPINB10 SERPINB8 SERPINB9 SERPING1 SERTAD2 SESN2 SESN3 SET SF3A3 SF3B3 SF3B5 SFR1 SFT2D1 SFXN1 SFXN5 SGMS2 SGPP2 SH2B3 SH2D3A SH3BP1 SH3BP5 SH3BP5L SH3GLB1 SHB SIGLEC10 SIGLEC5 SIGLEC7 SIGLEC8 SIGMAR1 SIN3B SIPA1L1 SIPA1L2 SKA2 SKAP1 SKIL SKP2 SLA2 SLAMF6 SLAMF7 SLAMF8 SLBP SLC11A2 SLC12A4 SLC15A4 SLC16A14 SLC16A5 SLC16A6 SLC18A2 SLC1A3 SLC20A1 SLC22A1 SLC23A2 SLC24A3 SLC25A1 SLC25A12 SLC25A24 SLC25A28 SLC25A32 SLC25A36 SLC25A40 SLC26A6 SLC26A8 SLC27A2 SLC29A1 SLC30A7 SLC31A1 SLC31A2 SLC35B2 SLC35C1 SLC35E1 SLC36A4 SLC37A3 SLC38A1 SLC38A12 SLC39A6 SLC39A8 SLC3A2 SLC43A3 SLC44A1 SLC45A4 SLC46A3 SLC4A10 SLC51A SLC5A3 SLC66A3 SLC67A2 SLC68A1 SLC71A2 SLC7A5 SLC7A6 SLC7A7 SLC7A8 SLC8A1 SLC9A8 SLCO4C1 SLFN13 SLFN5 SLIRP SLK SLPI SMAD2 SMAD3 SMARCA2 SMARCC2 SMC3 SMCO4 SMG9 SMIM7 SMPD2 SMPD3 SMPDL3A SMU1 SNAPIN SNRNP27 SNRNP48 SNRPA SNTB1 SNTB2 SNX20 SNX3 SNX4 SOCS3 SOD2 SORT1 SPARC SPATA13 SPATA6 SPATC1 SPCS1 SPECC1 SPECC1L SPEN SPIN1 SPINT1 SPINT2 SPN SPOCK2 SPP1 SPPL2A SPRED2 SPRYD3 SPTBN1 SREK1IP1 SRI SRM SRP54 SRP72 SRPK1 SRPK2 SRSF7 SRXN1 SS18L2 SSB SSBP2 SSBP3 SSNA1 SSR4 ST14 ST3GAL2 ST3GAL4 ST3GAL6 ST6GAL1 ST6GALNAC3 ST8SIA4 STARD7 STAT1 STAT2 STAT4 STAT5A STAU2 STIMATE STING1 STK3 STN1 STOM STOML2 STRN4 STS STT3B STX10 STX11 STX17 STYXL1 SUCLG1 SUCNR1 SULF2 SULT1A2 SUMF2 SUMO2 SUPT16H SUPT7L SUPV3L1 SUSD3 SYAP1 SYNE1 SYNE3 SYNGR2 SYTL1 TACC1 TACC3 TAF4 TAF6 TAF9 TAFA2 TAPBPL TAPT1 TAX1BP3 TBC1D1 TBC1D13 TBC1D15 TBC1D2 TBC1D8 TBCC TBP TC2N TCAIM TCF7 TCF7L2 TCFL5 TCHP TCN1 TCP1 TCTN1 TDP1 TDRD7 TEAD3 TECR TENM1 TENT4B TENT5C TES TESC TESK2 TESPA1 TFAM TFDP1 TFDP2 TFEC TFF3 TFG TFRC TGFBI TGFBRAP1 TGIF2 THAP11 THBD THBS1 THOC5 THRA TIAM2 TICAM1 TIFA TIGD1 TIGD3 TIMM23 TIMM8B TIPARP TJAP1 TLCD4 TLE5 TLR10 TLR5 TLR6 TLR9 TM7SF3 TMC6 TMC8 TMCC1 TMED8 TMEM109 TMEM120A TMEM138 TMEM140 TMEM147 TMEM14B TMEM14C TMEM165 TMEM185B TMEM205 TMEM209 TMEM216 TMEM222 TMEM243 TMEM245 TMEM254 TMEM260 TMEM268 TMEM38A TMEM50B TMEM63A TMEM70 TMEM94 TMT1A TMTC1 TNF TNFAIP3 TNFAIP6 TNFRSF10A TNFRSF10D TNFRSF12A TNFRSF9 TNFSF12-TNFSF13 TNFSF13B TNFSF8 TNIK TNIP1 TNPO3 TOM1L2 TOMM34 TOMM40L TOR1B TP53 TP53BP2 TP53I11 TP53I3 TP53INP1 TPK1 TPMT TPP2 TPPP TPPP3 TRA TRAF1 TRAF3 TRAF3IP3 TRAFD1 TRAM2 TRAPPC14 TRAT1 TREML1 TRERF1 TRIB1 TRIM22 TRIM24 TRIM25 TRIM28 TRIM5 TRIM62 TRIM8 TRIP10 TRMT112 TRMT6 TRPM2 TRPM6 TRPM7 TRPS1 TRPV2 TSC22D1 TSNAX TSPAN17 TSPAN18 TSPAN2 TSPAN32 TSPO TSPYL2 TST TTC13 TTC38 TTC39C TTC8 TTL TTLL12 TTLL5 TTN TTPAL TTYH3 TUBB TUBB1 TUBGCP3 TUBGCP4 TUT7 TWSG1 TXN2 TXNL4A TXNRD1 UBA2 UBA6 UBAC1 UBASH3B UBE2E1 UBE2F UBE2H UBE2L6 UBP1 UBQLN2 UBR1 UCP2 UEVLD UGCG UGP2 UHMK1 UHRF2 UPB1 UPP1 UQCRQ URI1 USB1 USP10 USP20 USP21 USP24 USP47 USP48 USP53 UTP6 VAMP2 VAMP8 VAPA VAT1 VAV1 VBP1 VCAN VCL VDAC3 VILL VNN1 VOPP1 VPS13C VPS18 VPS26B VPS37C VPS54 VPS8 VPS9D1 VRK1 VSIG1 VSTM1 WASHC5 WDFY1 WDFY3 WDR41 WDR7 WDR75 WDR82 WIPI1 WLS WSB1 WSB2 WWC3 XAF1 XBP1 XPC XPNPEP3 XPO7 XPOT XRCC4 XRN1 XRN2 XXYLT1 XYLT1 YBX3 YEATS2 YIPF1 YIPF5 YLPM1 YPEL2 ZAP70 ZBTB1 ZBTB11 ZBTB14 ZBTB18 ZBTB25 ZBTB6 ZC3H12A ZC3H3 ZC3HAV1 ZDHHC17 ZDHHC19 ZDHHC2 ZDHHC3 ZFP36L2 ZHX2 ZMIZ1 ZMYND8 ZNF107 ZNF136 ZNF146 ZNF18 ZNF185 ZNF200 ZNF217 ZNF250 ZNF254 ZNF276 ZNF277 ZNF281 ZNF282 ZNF354A ZNF362 ZNF385A ZNF398 ZNF410 ZNF43 ZNF438 ZNF445 ZNF460 ZNF480 ZNF507 ZNF512 ZNF574 ZNF595 ZNF652 ZNF675 ZNF718 ZNF721 ZNF770 ZNF93 ZNHIT3 ZNRD2 ZSCAN16 ZYG11B
Column: pone.0038255.s002.xls-SupplementaryTable-Unnamed_1
Caption: relative to time t = 0 hours at a fold change threshold of 2 (**Table S1**)  List of 2248 perturbed genes on one or more timepoints in alphabetical order. Fold changes are Log 2 transformed.(XLS)  Click here for additional data file

Paper: PMC3367952
